Paper: PMC6322323
Source: Rummagene, which extracts columns of genes from supplementary tables. Genes are given as human symbols even where the study used another organism, and not in the table's order.

Column: 13293_2018_213_MOESM3_ESM.xlsx-CLL_MvsF_DMRs-gene
Caption: After passing quality control of 450K BeadChip, our dataset contains 361,73**2**  Results detail of CLL sex-related DMPs, DMRs, DEGs, GO, and FEM. (XLSX 4427 kb)
Genes (30): ANOS1, AR, ATP11C, BEND2, BGN, CD40LG, CDX4, DCAF12L2, DCX, DIAPH2, DRP2, EFHC2, EGFL6, FAAH2, FAM9A, FTHL17, HCFC1, IQSEC2, KDM5C, MAP7D2, NLGN3, PABIR2, PAGE2B, SHROOM2, SLITRK2, SRPK3, SYAP1, TENT5D, UBA1, USP9X

Column: 13293_2018_213_MOESM3_ESM.xlsx-CLL_MvsF_Sig_RNAm-Unnamed_0; 13293_2018_213_MOESM3_ESM.xlsx-CLL_MvsF_Sig_RNAm-SYMBOL
Caption: After passing quality control of 450K BeadChip, our dataset contains 361,73**2**  Results detail of CLL sex-related DMPs, DMRs, DEGs, GO, and FEM. (XLSX 4427 kb)
Genes (75): ABHD17C, ADD2, ADK, AEBP1, AFDN, AGAP3, ARPC5L, ATP5MG, B4GAT1, BCL7B, BLOC1S2, C18orf32, CA5B, CASD1, CDK16, CFAP184, CXorf38, DDX3X, DIABLO, DPY19L4, EIF1AX, EIF2S3, EMP3, ERCC6L, FAN1, FUNDC1, GLCE, GLTP, GNAZ, HOMER3, IL2RA, IRS1, KDSR, KLF11, KLHL18, MAP7D2, MAPK9, MED14, MORN4, MSANTD3, NUDT3, PARP16, PCYOX1, PFN2, PPP4C, RASSF1, RIBC1, RMC1, RNF10, SART1, SELENON, SERPINI1, SF3B5, SIAH2, SNAI3, STS, SYAP1, TBC1D25, TCEANC, TRAFD1, TRAPPC2, TRIB1, TRIR, TXLNG, UBE2N, UBE2S, USP9X, WASF1, WHAMM, XXYLT1, ZFHX3, ZMYND11, ZNF275, ZNF672, ZRSR2

Column: 13293_2018_213_MOESM3_ESM.xlsx-Con_MvsF_Sig_RNAm_Rep-Unnamed_0; 13293_2018_213_MOESM3_ESM.xlsx-Con_MvsF_Sig_RNAm_Rep-SYMBOL
Caption: After passing quality control of 450K BeadChip, our dataset contains 361,73**2**  Results detail of CLL sex-related DMPs, DMRs, DEGs, GO, and FEM. (XLSX 4427 kb)
Genes (18): CA5B, CDK16, CXorf38, DDX3X, EIF1AX, ERCC6L, MAP7D2, MED14, RIBC1, STS, SYAP1, TBC1D25, TCEANC, TRAPPC2, TRIB1, USP9X, ZNF275, ZRSR2

Column: 13293_2018_213_MOESM3_ESM.xlsx-CLLMvsF_FEM_result-Symbol_Seed
Caption: After passing quality control of 450K BeadChip, our dataset contains 361,73**2**  Results detail of CLL sex-related DMPs, DMRs, DEGs, GO, and FEM. (XLSX 4427 kb)
Genes (14): ARL4D, ELK1, GPKOW, LTBR, MAGOH, MAPK8IP1, MED14, MED6, NTAQ1, PPP4C, PRKX, RABGEF1, RBX1, SP1
